Paper: PMC7942200
Source: Rummagene, which extracts columns of genes from supplementary tables. Genes are given as human symbols even where the study used another organism, and not in the table's order.

Column: v1.xml-Table_2-UCSC_Ref_Gene_Name
Genes (23): AFP, AKT1, BAX, CREBBP, CSF2, FKBP5, GSK3B, HDAC2, IL4, MAPK10, MAPK3, MAPK8, MDM2, NCOA1, NCOA2, NFATC1, NFKB1, NR1I3, NR3C1, POU2F1, SMARCA4, SMARCC1, SPI1
